Paper: PMC9714039
Gene lists read by software from the paper's tables and supplementary files (Rummagene). Names were converted to human gene symbols, whatever the organism studied; row order is not kept.

Column: 12993_2022_Article_198.nxml--Gene_protein_coding
Caption: (0.05) Bonferroni-corrected for the actual number of tests performed across all GWASs (n = **2**)  Top results from the GWASsCSMD1SIRPATGM3SYNE1PRKCECACNB4ZSWIM6CPLX2FRKEFCAB1TMEM2ANKS1BKIF13BTSACCATP11A
Genes (15): ZSWIM6 FRK TSACC KIF13B CACNB4 SYNE1 SIRPA TGM3 CEMIP2 CLXN ANKS1B PRKCE CPLX2 ATP11A CSMD1
